Paper: PMC10628495
Source: Rummagene, which extracts columns of genes from supplementary tables. Genes are given as human symbols even where the study used another organism, and not in the table's order.

Column: fcimb-13-1268227.nxml--GENE_NAME
Caption: 5’- TTCTCTAAACGAACAAACTA-3’. Cellular gene expression was analyzed using specific TaqMan gene expression assays ( **Table 2**)  TaqMan assays for cytokinesCCL2CCL4CXCL10HMBSIFNB1IFNL3IL-6ISG15MX1TNF
Genes (10): CCL2, CXCL10, IL6, ISG15, MX1, IFNB1, CCL4, IFNL3, HMBS, TNF
